Source: Rummagene, which extracts columns of genes from supplementary tables. Genes are given as human symbols even where the study used another organism, and not in the table's order.

Genes (8): ZSWIM7, GPNMB, TTC19, NPIPB9, RAMAC, TBX6, DGKQ, FBXL22
Column: 41531_2025_1149_MOESM1_ESM.pdf-2-Unnamed_0; 41531_2025_1149_MOESM1_ESM.pdf-2-Unnamed_1

Genes (6): RAB29, TBX6, TTC19, ZSWIM7, GPNMB, EFNA1
Column: 41531_2025_1149_MOESM1_ESM.pdf-3-ENSG00000214941; 41531_2025_1149_MOESM1_ESM.pdf-3-ZSWIM7

Genes (9): EFNA1, ZSWIM7, GPNMB, PYGB, NPIPB9, TTC19, OCIAD1, RAB29, TBX6
Column: 41531_2025_1149_MOESM1_ESM.pdf-4-ENSG00000214941; 41531_2025_1149_MOESM1_ESM.pdf-4-ZSWIM7

Genes (10): GPNMB, RAMAC, NPIPB9, OCIAD1, TBX6, ZSWIM7, EFNA1, RAB29, TTC19, DGKQ
Column: 41531_2025_1149_MOESM1_ESM.pdf-5-ENSG00000136235; 41531_2025_1149_MOESM1_ESM.pdf-5-GPNMB

Genes (15): GAK, NPIPB9, ABCB9, POLD2, HSD3B7, ORC4, MYL5, CFAP119, CD38, GGACT, DGKQ, RBM12B, NUP42, TMEM175, GOLGA8B
Column: 41531_2025_1149_MOESM1_ESM.pdf-16-ENSG00000260911; 41531_2025_1149_MOESM1_ESM.pdf-16-AC135050_3

Genes (25): P2RY12, GOLGA8B, TBX6, TTC19, STX4, TMEM175, CD38, IGSF9B, ZNF557, GAREM2, TRPM2, GGACT, CFAP119, NUP42, ZSWIM7, CCDC158, YBEY, HIP1R, DGKQ, ZNF646, C11orf65, MMRN1, POLD2, SNRNP200, STARD3
Column: 41531_2025_1149_MOESM1_ESM.pdf-17-ENSG00000178950; 41531_2025_1149_MOESM1_ESM.pdf-17-GAK

Genes (24): PRSS36, RAMAC, MMRN1, EFNA1, GAREM2, CAPRIN2, CD38, TBX6, KLHL7, GOLGA8B, GPNMB, CCDC158, NUP42, PRKCB, NPIPB9, RAB29, CFAP119, YBEY, GAK, ASF1A, RNF40, STBD1, DGKQ, ZNF668
Column: 41531_2025_1149_MOESM1_ESM.pdf-18-ENSG00000138722; 41531_2025_1149_MOESM1_ESM.pdf-18-MMRN1

Genes (19): RNF40, CD38, GPNMB, SYCP3, NRBP1, LAT, P2RY12, MMRN1, PRSS36, OR3A2, ZBED11, ZNF85, EFNA1, DRAM1, NUP42, EIF3C, STBD1, NPIPB9, TBX6
Column: 41531_2025_1149_MOESM1_ESM.pdf-19-ENSG00000162194; 41531_2025_1149_MOESM1_ESM.pdf-19-LBHD1

Genes (20): LAT, CENPV, RNF40, FBXL22, DRAM1, IGSF9B, CARD8, RPP14, PYGB, CCDC158, TBX6, PRSS36, EFNA1, GAK, ARSG, RWDD2A, E2F1, B3GAT2, OCIAD1, MMRN1
Column: 41531_2025_1149_MOESM1_ESM.pdf-20-ENSG00000204316; 41531_2025_1149_MOESM1_ESM.pdf-20-MRPL38

Paper: PMC12540724
